Paper: PMC12289494
Gene lists read by software from the paper's tables and supplementary files (Rummagene). Names were converted to human gene symbols, whatever the organism studied; row order is not kept.

Column: fphar-16-1569927.nxml-TABLE_1-Diseases
Genes (10): ABCD1, ANXA10, ANXA2, ANXA3, ANXA4, ANXA5, ANXA7, ANXA9, DLAT, HYCC1

Column: Table1.docx-0-Protein
Genes (12): ANXA1, ANXA10, ANXA11, ANXA13, ANXA2, ANXA3, ANXA4, ANXA5, ANXA6, ANXA7, ANXA8, ANXA9
